Gene lists read by software from the paper's tables and supplementary files (Rummagene). Names were converted to human gene symbols, whatever the organism studied; row order is not kept.

Genes (17): TBX5, NOTCH1, GATA4, FBN2, KDR, MYBPC3, ELN, GATA6, FLT4, COL1A1, NKX2-5, MYH6, DNAH5, PKD1L1, JAG1, DNAH11, COL5A2
Column: 42003_2026_10353_MOESM2_ESM.xlsx-Supplementary_Data_2-Gene

Paper: PMC13216529
